Paper: PMC7485722
Source: Rummagene, which extracts columns of genes from supplementary tables. Genes are given as human symbols even where the study used another organism, and not in the table's order.

Column: aging-12-103690-s002..txt--Gene_stable_ID
Caption: and seventy-three genes were significantly differentially expressed in both cell lines (Figure 2C and **Supplementary File 1**)
Genes (165): MRS2 EDN1 ANLN CENPF UBE2Q2 DNAJA1 DBI NCOA7 CEBPB EREG RPL7 SGK1 SLC37A3 SLC38A7 RPL19 YOD1 ATP9A EEF1B2 PLIN2 ZNF185 MCFD2 CETN2 ABHD2 RPL24 DENND5B PGRMC1 DCP2 LAMC2 EPHB4 RPA1 G3BP2 NONO HIRIP3 G2E3 GALNT7 TPT1 MFGE8 PABPC1 TMEM41A C2CD3 MZT1 SPCS3 LRATD2 CDC50A MAPK12 AXIN1 TBC1D14 S100A4 MAFG SKA2 SDC4 FUNDC2 ALDH1A3 TERF2IP TIMP2 FOXO3 DNPH1 ARHGDIB PPP1R15A PABPC4 C6orf141 RPL35A TNFRSF10B RPS24 IPO7 CCNG1 DHRS2 RPS25 PTPRK RPS12 S100A10 UHMK1 TNFRSF21 RPL7A ERBB3 TGM2 DOCK11 PHGDH MBNL2 PTBP3 RBM12 IDI1 LARP1 DEPDC1 ARID4B ACSL3 GNPDA1 IL6ST NT5E LRRN4 RPS13 CDKN1A PPFIBP1 CCT6A ACSL1 IDH1 HS3ST1 LPCAT2 PANK3 MSMO1 UCP2 CACUL1 CNN2 CTDSPL ERO1A RPS27A DDX23 VKORC1L1 VLDLR HMGCS1 IFI6 TSPAN15 KIAA0930 KIF21B VAT1 HMGA2 LAMP1 RPL12 TMEM167A HMMR MYL12A ABCC3 GDF15 ZDHHC23 RGL3 TMEM41B PKN1 PLOD2 LDHA NDRG4 CERK ARFGAP2 NAP1L1 RPL21 RPL13A DHRS3 SLK SAT1 ID2 LAMC1 NFIA MUC13 APP ENC1 EHF EIF2AK2 RPL39 PRDX2 BMAL2 GABARAPL1 CHAC1 NIPSNAP1 GPR180 RNF20 TP53INP2 EIF3E DTX4 CCND1 ANXA1 MAP4K5 CHIC1 JUN SQSTM1 CDKN2B SLC25A22

Column: aging-12-103690-s002..txt--Gene_name
Caption: and seventy-three genes were significantly differentially expressed in both cell lines (Figure 2C and **Supplementary File 1**)
Genes (168): BMAL2 IL6ST LRATD2 ACSL1 RPS12 RPA1 IPO7 ACSL3 DEPDC1 LDHA CCND1 HS3ST1 GPR180 RPL19 MBNL2 PTPRK LARP1 SGK1 EIF3E LAMC1 ARID4B MYL12A HMGCS1 JUN RPL7 SLK LPCAT2 SLC25A22 NT5E CNN2 TMEM41B CHIC1 RPL39 TMEM167A RPS25 DDX23 ALDH1A3 ANXA1 ABHD2 ENC1 PLOD2 MRS2 RPS24 UBE2Q2 UHMK1 ERBB3 GALNT7 UCP2 RPL7A SLC37A3 CERK AXIN1 RBM12 VLDLR EPHB4 MSMO1 PTBP3 ZDHHC23 SLC38A7 MT-ND3 MT-CO3 YOD1 PHGDH TBC1D14 NDRG4 RPL13A KIF21B IFI6 FUNDC2 RPL35A S100A4 HIRIP3 MCFD2 RPS13 PKN1 MAPK12 PLIN2 HMMR TGM2 PABPC1 APP TNFRSF21 CTDSPL RGL3 TSPAN15 DHRS3 CCT6A ANLN PANK3 ABCC3 NONO DNAJA1 LAMP1 LAMC2 DOCK11 DBI SQSTM1 LRRN4 NCOA7 TMEM41A CACUL1 SKA2 ID2 MZT1 CETN2 CDKN2B TPT1 MAP4K5 DNPH1 MT-ND1 EEF1B2 G3BP2 RPS27A RPL24 VKORC1L1 ZNF185 HMGA2 CDKN1A PRDX2 EIF2AK2 NFIA NIPSNAP1 IDH1 DHRS2 RPL12 SPCS3 ERO1A PPFIBP1 DTX4 RPL21 NAP1L1 CENPF TIMP2 PABPC4 IDI1 C2CD3 CHAC1 GDF15 ATP9A C6orf141 RNF20 SAT1 S100A10 MFGE8 CDC50A ARFGAP2 TERF2IP DCP2 GNPDA1 DENND5B EREG PGRMC1 MAFG VAT1 SDC4 CCNG1 CEBPB MUC13 EDN1 KIAA0930 ARHGDIB TP53INP2 GABARAPL1 TNFRSF10B EHF PPP1R15A FOXO3 G2E3
